Paper: PMC8582391
Gene lists read by software from the paper's tables and supplementary files (Rummagene). Names were converted to human gene symbols, whatever the organism studied; row order is not kept.

Column: cancers-13-05339.nxml--Gene_Variant_Genomic_Alteration
Genes (14): BRCA1, CDKN2A, CHEK2, CTCF, DICER1, MRE11, NF1, NF2, PALB2, RB1, SOS1, SUFU, TP53, XPC
